Paper: PMC6598048
Source: Rummagene, which extracts columns of genes from supplementary tables. Genes are given as human symbols even where the study used another organism, and not in the table's order.

Column: jco-13-238.nxml--Type
Caption: of the hand and foot. DA in many cases has an underlying genetic cause (**Table 1**)  Distal arthrogryposes (DA) and associated genes adapted from Hall et al (2017)(40)TNNI2, TPM2, MYBPC1, MYH3MYH3PIEZO2PIEZO2, ECEL1MYH8FBN2
Genes (5): FBN2, MYH3, MYH8, PIEZO2, TPM2
